Paper: PMC9229671
Source: Rummagene, which extracts columns of genes from supplementary tables. Genes are given as human symbols even where the study used another organism, and not in the table's order.

Column: materials-15-04112.nxml--Sample
Caption: The results obtained during the compressive strength tests are presented in **Table 1**  Compressive strength test resultsC1C2C3C4C5C6
Genes (5): C4A C5 C2 C6 C3
